Source: Rummagene, which extracts columns of genes from supplementary tables. Genes are given as human symbols even where the study used another organism, and not in the table's order.

Genes (216): LETMD1, MAGIX, CCDC157, DMXL2, CAMTA2, SLC9A7, FBXL14, RBM23, MARCHF9, KLHL26, TIMP2, USP51, MAPK6, ALPK3, LASP1, GSS, ATRX, PKMYT1, SEZ6, FAM156A, KRT17, TMEM185A, SNAPC2, TMED8, FAM117A, USP9Y, SHISA9, MIEF1, ADAMTS10, SLC17A7, HTR2C, AP1S2, EDC4, ZNF559-ZNF177, CAMKK1, GABRB3, AP3B2, ZNF653, SMPD3, LIN52, CACNG2, CEP76, RMI2, RAB37, CNTN5, FOXRED1, FGF22, CDKN2D, FDX2, RALGAPA1, URB1, KLHL13, ZFP92, BAHD1, CDH22, STARD5, POU6F1, PRR36, TIMM50, CDK16, PMEPA1, APAF1, RBBP9, OTUD5, EFNB3, GID8, TSLIG3B, SLC25A41, KRT8, CACNA1A, HAUS2, PNMA8B, RRP7A, MYPOP, FBXO34, RIMBP2, PTGR3, MAGEE2, CDH2, SPATA2, GNAL, CCDC88C, ZNF829, CCDC47, PSMD7, CORO6, PUS1, CEMIP, C14orf132, BCL7A, CTXN2, NAGPA, USP27X, DGKE, CHRNA4, TRAP1, PRDM11, RHOXF1, ADNP2, ALG12, CARMIL3, SYNGR4, KCTD2, ST8SIA3, PANK2, MAZ, FBXW8, GPR137C, DCTN5, PIN1, TAFA5, EFTUD2, RBP5, FAM161B, DET1, TMEM191B, SLC2A13, SPPL2C, RADX, ZNF407, SLC24A3, PPM1F, CATSPERZ, NUAK1, LRRC37B, TMEM186, C15orf61, TIMM29, ANKEF1, EPB41L3, SEZ6L2, SHF, AREL1, PRRT2, HRH3, SYS1, ZGLP1, MSL1, ANKRD29, NXPH3, XBP1, NT5DC3, NAA20, TRAPPC6B, PDCD7, LSM14B, TBC1D25, AP1G2, NBR1, TMEM132B, SSTR3, CPNE7, BCR, ZNF843, IRGQ, FUT1, NUDT21, CELF5, CX3CL1, DNAJA4, GLT1D1, FXYD7, XKR7, DCLK1, SEPTIN5, SGSH, AGAP2, GINS1, ANKLE2, KRABD5, ZNF675, ATXN7L3, RTTN, RORA, FGD1, AZU1, DTWD1, ALKBH8, HLF, SLC16A8, AAGAB, MEGF8, SSBP4, CTXN1, INSM2, ZNF835, SLC25A17, NALF1, ASB8, ST3GAL2, MYCBP2, RCCD1, ATP2B3, OCEL1, EIF2S1, SLX9, NEFH, WARS1, TDRD12, AP1B1, SLC7A4, ADGRL1, C17orf107, SYP, TUBG2, TRPC6, KIF23, ZNF582, RNF113A, PPP1R12C, MAP3K10, MEI1, RAE1, C2CD4C, CCNE1, PHF20
Column: elife-70779-fig8-data2.xlsx-Raw_enrichment_results-Unnamed_982
Caption: of the adjusted p-value of each term. See also Figure 8—source data 1 and **Figure 8—source data 2**  Enrichment results of the genes in the consensus module (colored ‘turquoise’)

Genes (218): PANX2, CLSTN3, POLR3B, SPATA2L, ZNF41, SLC4A8, TM9SF4, CTXN2, GPATCH1, RAPGEFL1, NOVA2, KREMEN1, GALR1, NUDT11, GALNT9, GIT1, TRIP11, ZNF280B, PTPRM, R3HDM4, PDE4A, ADARB1, MOV10L1, ELAVL1, FZR1, ZNF681, CYP27B1, ADCY9, SLC27A2, MESP1, TSHZ3, SPOP, SEC23B, PEG3, HOMER2, THAP10, JPH4, TRPC6, C2CD4C, RAB22A, RNF24, GID8, SEH1L, NTRK3, RAD51, KCNQ2, MMP17, TMEM132D, KCND1, SS18L1, SOHLH2, PMM2, SLC2A11, CCR10, CTXN1, PNCK, SELENOV, AKAP1, PRRT2, FBXO33, RGS9, IL34, FADS6, LRRK2, CHP2, TNFRSF13C, SUGP2, CRABP1, CDK16, SLC35F4, RALGAPA1, DDX3Y, NANP, PTGR3, SCAF1, GLT8D2, MARCHF9, KCNG2, SCEL, SHC2, DNAJC28, ATP2B3, TMEM62, UPK1A, LHB, IL13RA2, PITPNM3, DMKN, CIAPIN1, SLC26A11, TMEM229B, SLC5A2, ZNF875, PMEPA1, GNPNAT1, BCL2L10, OGFOD1, SHFL, PVALB, RNF128, ZNF470, PIN1, TTLL1, CYTH2, INSM1, CSRNP2, ALG1, KAT7, GPR173, SULF2, SYT13, FAM171A2, CHMP1B, TLN2, ZNF521, TMEM255A, ZFP90, GNAZ, ATP2A3, SLC1A6, SLC25A23, DDX28, CANT1, MMD, PRC1, MAP2K5, CHD3, HAP1, NEDD4L, COQ6, YIPF2, CHRNA4, SYP, SYT5, CNFN, BRMS1L, ZNRF1, LRTM2, ANKS1B, KRT18, PALM, NEFH, ARL17A, DLGAP4, CALM3, SYNDIG1L, DCAF11, RNF215, OR7D2, LIG4, CAMTA2, TLNRD1, ACBD4, MMP24OS, GABRA5, UBQLN2, DUT, TIRAP, TESC, CEP126, GNB1L, RASGRP1, THOC5, WDR13, BABAM1, ELFN2, C15orf61, PPP1R3F, TGFBR3L, BCAS4, DGCR6, CILP, ELL, CCDC184, ARMC7, CLDN6, RPS6KA6, ZNF267, SYAP1, PRMT5, RANGAP1, TMEM184B, TASP1, ECSIT, KCTD13, HSFX1, UPF3B, ELMOD1, RHOT1, DYRK1B, MRTFB, GRIA3, ARL4D, TTC9B, BEX5, NF1, CBLN2, MAGEE1, TMEM132C, B3GNT4, NEUROD2, LYSMD2, MPHOSPH8, MEX3B, CFAP61, ACYP1, ADSL, PIGT, B4GALT6, ESRRA, SNN, SAMD15, SMARCA4, GSKIP, ZSWIM4, FDX2, LYPD5, WDR25
Column: elife-70779-fig8-data2.xlsx-Raw_enrichment_results-Unnamed_983
Caption: of the adjusted p-value of each term. See also Figure 8—source data 1 and **Figure 8—source data 2**  Enrichment results of the genes in the consensus module (colored ‘turquoise’)

Genes (217): BRMS1L, FBXO21, MAMLD1, TAF4B, SKOR1, SNAPC2, MISP, ADNP, ARMCX5, NAA20, DUSP3, TXNDC11, PIN1, WNT3, RBFOX3, SYNDIG1, WIZ, PALM3, TSPYL2, GLT1D1, POU6F1, MEIOC, CIAPIN1, ZFP3, BECN1, TUBB4A, FIGNL2, CORO6, TXNRD1, BCR, SCN8A, CBARP, RAB22A, ZNF726, TLCD3B, DGCR2, RUSF1, GNB5, ANKRD27, CD163L1, KAT7, USP27X, PRPS1, MCTS2, KIF3B, PHLDB3, BICDL2, KIRREL3, RPS6KA4, MPPE1, VRK1, RIC8B, KCNB1, DYRK1B, PROSER3, BMP4, CNTN1, CCNDBP1, PNCK, LIN7B, PGAP3, SEC23A, ULK1, HRH3, SLC35E4, GABPB1, SMIM17, LTBP2, CACNA1C, KLHL13, CDIPT, TIMM29, HAPSTR1, ELAVL1, DENND6B, RTL10, DSN1, SLC35C1, SLC25A42, PRKCB, PDK2, ZFP1, TMOD2, XIAP, JPT1, BIRC2, SMIM45, RAB12, BLTP3B, CACNG5, NDFIP2, C17orf75, DACT3, GNAS, ARMH4, ZNF441, IPO4, NDUFAF5, FANCA, WIPF2, RNF113A, BTBD1, CABIN1, AP1B1, ZNF569, MAP2K5, EIF2AK4, PLD3, ICAM5, TPM1, PRMT1, DDA1, DOC2A, CORO7, SLN, CYP27B1, ALOXE3, EEF1A2, METTL1, GGA3, LRFN5, LGMN, WDR88, POLR2C, PPM1E, GSPT2, TMPRSS6, ZNF780B, SPRYD3, TMEM59L, NPHS1, PRNP, GALR1, C1GALT1C1, RIMBP2, MMP24, UBE2G1, MCAT, HEXIM1, MEX3B, MCHR1, ASMTL, NPTX1, SPC24, RBBP7, HDIP1, NR2E3, TEF, MESP2, CALB2, SHC2, FTSJ1, ATRX, POLE, SPIN3, PNMA8C, CEP126, MADCAM1, NETO1, PDE4A, KCNE2, MFSD12, ESRP2, CHRNA5, RNF152, PCBP3, ADAMTS10, CDKN2D, EFL1, LMTK3, COPS2, LIN52, ZNF711, GAREM1, DUT, ACLY, HACD3, RNMT, NF2, PDXP, VPS33A, ESRRB, INSM1, BEGAIN, CHRNA4, KCNJ4, SLC66A2, CCNA1, ABHD8, MED31, KCNQ2, USP11, CDH24, GCHFR, IRS2, TANGO6, CARMIL3, NIPSNAP1, PSPC1, AHSA1, MAGIX, GABRG3, PCSK1N, VPS33B, WFDC2, PPP6R1, NOG, RDH11, KANSL2, ZNF304, KCTD2, LRRC37B, DET1, PDZD4, NOMO1, ZNF222, KCNG2
Column: elife-70779-fig8-data2.xlsx-Raw_enrichment_results-Unnamed_984
Caption: of the adjusted p-value of each term. See also Figure 8—source data 1 and **Figure 8—source data 2**  Enrichment results of the genes in the consensus module (colored ‘turquoise’)

Genes (218): CACNA1F, C19orf73, L1CAM, SLC23A2, ZC3H7A, SLC2A14, MAP3K10, SPAG4, DDA1, PDXDC1, PGAM5, KCNG2, ZNF213, ZSCAN29, KATNB1, MCOLN1, CPT1C, C20orf203, ZNF749, GPR173, PLPPR3, SLC16A7, ZNF223, MAPK3, IGFBP6, TBC1D16, CHRNA3, SKOR1, PIM2, PRKACA, ACTN1, RABGGTA, CACNG3, EEF1A2, KCTD1, TRAPPC6B, HEXIM2, RPTOR, SHFL, FIGNL2, KSR2, UPB1, SPHK2, SPNS2, DOK4, KLHL26, ACTR6, CTXN1, MAP2K1, DIAPH2, BLCAP, CARM1, MYO5A, LRP3, RTL1, CABLES2, ARMC7, DCAF11, ZNF317, SMG8, SLC66A2, ALKBH1, GRIA3, ZNF575, EID3, FKBP4, PDK2, NEFH, APBA2, NPHS1, TMEM132D, CLTCL1, SLITRK1, MPP2, CABP7, SSTR3, ASXL3, CFAP61, SHANK3, ADAMTS10, SPIRE2, CACNG4, PTGES3L, HIPK4, RHOT1, SENP8, TPX2, KCNJ1, BUB1B, DRICH1, DENR, CHAF1B, CHGA, FLRT3, FDX2, PNMA8B, ZXDB, NETO2, PWWP3A, KCNQ2, ZNF41, SKA3, STRN4, DHPS, GGA3, TTLL12, NRXN2, STMN3, PTGR3, DGKE, VAPB, EPS15L1, RBFA, TCF20, LTBP2, SMARCA1, DESI1, MESP1, ACVR1B, MMP17, RPRML, GABRQ, CACNB3, ARSL, FANCM, CRY2, AFG3L2, ZNF304, PDZD4, KRABD5, CDC6, JOSD1, DACT1, HES7, CDKN3, ARHGEF7, SLC35F2, DMXL2, PSMD11, PPP1R3E, DNAJA3, SV2B, VSTM2B, HAS3, ACOT8, ADAT1, SMARCA4, GALK2, ARVCF, PDGFD, RHOV, DBF4B, PORCN, EFCAB5, GPRASP1, PLA2G15, TNFRSF11A, GDPGP1, SLC2A11, SLC4A8, GCAT, CDKN2D, LEO1, RAB3D, TLCD3B, TCF25, SSTR1, ZNF570, CDS2, PUS1, PGK1, TM6SF1, COASY, SYNDIG1, TDRD12, PIP5K1C, ESCO1, CPEB1, HERC1, BIRC2, WNK3, IL11, GRB2, COPS2, NUDT10, GTPBP3, ZNF780B, WDR44, PPHLN1, GRIN2A, EFL1, TSC22D3, AREL1, SAMD14, MOCS3, PHLPP2, REPS2, NCAN, FTCD, C17orf100, PSMD3, HCN2, SEZ6L2, NUP88, KIRREL2, METTL1, MTCL1, APMAP, ST13, ABTB3, IRF2BPL, SPIN2B, SLC25A15, EDN3, PTGIS, OSBP2, BCL11B, NUDT11
Column: elife-70779-fig8-data2.xlsx-Raw_enrichment_results-Unnamed_985
Caption: of the adjusted p-value of each term. See also Figure 8—source data 1 and **Figure 8—source data 2**  Enrichment results of the genes in the consensus module (colored ‘turquoise’)

Genes (213): MAGED1, TJP3, GCH1, LYSMD2, TVP23A, HLCS, VN1R1, CALM3, EVPL, TSPYL2, TNFRSF13C, SEC23A, CCDC157, GPRASP2, GABPB1, TAMALIN, PRDM4, UTP14A, ZNF821, GALR3, CDH7, SGSM1, KIRREL2, INSM1, ITFG1, ELFN2, CRTC1, GALNT16, PPFIA3, ELAVL1, ULK1, NIP7, AREL1, ANGPTL6, AP2A1, ITFG2, SLC35D4, ENTPD6, SEH1L, CHM, ZWILCH, RND1, BAIAP2, ZNF559-ZNF177, FGD1, LSM14B, PPP1R3F, GPI, PPP1R9B, TAFA2, RS1, RBFA, GDI1, TTC9B, VAT1, KCNN4, DNASE1L1, MYBBP1A, MLX, CACNG1, CSTF2, XKR7, RRN3, ADNP2, MESP2, MAPK8IP1, MSL1, MDGA2, YIPF2, ZXDB, RPAIN, CABIN1, ZNF267, DBP, NUDT11, SYNE4, KCTD13, CDKN2D, FMNL1, KCND1, EIF4ENIF1, HSP90AA1, SLC35E4, C19orf12, NPTXR, ASGR1, RIMBP2, KCNG1, GDPD1, UBE2S, ZNF512B, CHRNA4, GALR1, MAP1S, DCAF12L2, ARSF, STMN3, IPO4, PCNT, ST8SIA2, TUBGCP4, TP53AIP1, CAMSAP3, ARPP19, SGSH, ACSL4, ADGRL1, CYP46A1, WDR13, GPATCH1, APC2, VPREB3, FGF9, FBXO33, ABCB9, FKRP, USB1, ESRRB, RASGRP2, SEL1L, DCT, ZNF235, SEPTIN5, ARHGEF9, HDAC5, B4GALT5, SLC25A14, MYG1, KPNB1, GRIA4, ELK1, KBTBD6, ACVR1B, KRT222, ANO4, CARM1, PHF20, AP3B2, ZNF774, DTWD1, ZNF689, OR1F1, DDX10, SLC2A3, ZKSCAN2, SLC7A6, PLCXD1, L3MBTL2, SAMD14, RAB3D, GALNT9, PCSK2, MAP3K10, ZCCHC12, THOC5, CDK5R1, GNAS, MAPK6, ENTREP2, VSTM2L, LTBP4, MOAP1, MPPED1, SLC22A17, B4GALT6, CCDC188, DAAM1, RHBDL3, FIGNL2, TEX29, PARP6, RSL1D1, ZSWIM3, TCF25, CDIP1, VAMP2, RALBP1, TRMT6, ATF7IP2, SLC41A2, SLC35E1, POLRMT, SIPA1L3, PRICKLE1, AZU1, MC1R, ZNF48, PNMA6A, GTPBP3, RRP7A, CDS2, JPT1, NOL4, RFC5, ZNF749, CPEB1, ZNF653, RASGRF1, ADAM11, CIPC, VPS18, DNMT3B, ZSCAN2, NOP9, SLC6A4, GLCE, VAT1L, TNPO2, HAPLN4, ANKLE2, CSNK1G1, ATP23, AKAP1
Column: elife-70779-fig8-data2.xlsx-Raw_enrichment_results-Unnamed_986
Caption: of the adjusted p-value of each term. See also Figure 8—source data 1 and **Figure 8—source data 2**  Enrichment results of the genes in the consensus module (colored ‘turquoise’)

Genes (213): PRMT1, SLC1A6, KCNG2, LRRN4, NR4A1, NYNRIN, GLG1, TM9SF4, TBKBP1, MSANTD4, MC1R, BCAS4, GAREM1, CLEC4G, SLC25A14, IQSEC2, OSBP2, CCDC106, ZNF772, CALCOCO1, CENPN, NECAB3, CHAC1, TP53BP1, DMXL2, POLE, DPF1, KNSTRN, CELF6, UNC13A, SMARCA1, TTI1, MAP3K14, PHKB, ZNF180, FXYD7, MAGED4B, HROB, MPHOSPH8, CPAP, TMOD2, WDHD1, DYRK1A, MED26, ZNF519, GID8, DNAAF2, TEKT5, SHFL, GRK3, AP1G2, UNC45A, DGKZ, SLC25A42, CLEC16A, EPX, ZNF592, IL17RA, GMPR2, FKBP11, MYZAP, ZNF653, MAP7D2, C17orf75, PUS7L, GSPT1, CYP24A1, PITPNM3, PIF1, GGA3, SLC26A11, RANGAP1, SYNE4, MAGED2, GALR2, DIAPH2, SLC39A9, PRDM10, AMER1, CTSA, PYGB, VAPA, ESRRB, ASMTL, RHNO1, PPP1R9B, PIN1, PNMA6F, LRFN5, PDXP, PUS1, ZNF630, ADAMTS10, PACSIN2, BMERB1, AP3B2, ADNP2, CBX6, SLC2A11, YIPF2, MGRN1, GDPGP1, TAMALIN, ZNF839, STRN4, LRP3, IRF2BPL, AAGAB, CABP7, PVALEF, DLG4, FAM174B, PRMT7, EFTUD2, ZNF512B, KCNJ4, PPM1H, MAP4K2, RTN4R, PITPNM2, ATF5, TTC9B, SLC16A7, CARM1, FOXJ2, STK26, XYLT2, UBL4A, MMP15, LRRC49, NOPCHAP1, UPB1, TIMM29, TP53AIP1, BCL2L10, EML1, NBR1, ANKRD34C, KCND1, TM6SF2, SULT4A1, DZIP1, HS3ST4, NF1, SLC27A2, ECSIT, USP27X, KRT23, DLGAP4, TMX3, PLK5, NKRF, NLGN4X, CFAP119, FLRT2, MATK, KCNQ2, HOMER2, UBR7, SEC14L4, DEPDC5, SMIM45, ACVR1B, TAOK3, PARPBP, LYPD5, TMEM132E, ALKBH6, NSMCE3, ZDHHC22, KBTBD7, EDN3, CA11, ZNF263, ASIC2, HIPK4, SHC2, SART3, DOC2A, YPEL2, RETREG3, GPRASP3, NUMBL, PAK3, PSMD12, FGF22, SAMD10, TUBB3, RTBDN, PFAS, TP53TG3D, JKAMP, FDX2, NRIP2, INSL3, MED16, GRIPAP1, C11orf87, MMP17, BMP2, TRAPPC6B, MAPRE2, WIPF2, TERF2, CCNE1, TRMT2B, BFSP1, RMC1, GNB1L, SOX1, GLTPD2, ARHGAP35, GLCE
Column: elife-70779-fig8-data2.xlsx-Raw_enrichment_results-Unnamed_987
Caption: of the adjusted p-value of each term. See also Figure 8—source data 1 and **Figure 8—source data 2**  Enrichment results of the genes in the consensus module (colored ‘turquoise’)

Genes (218): UNC79, SEPTIN3, KCNQ2, KCNC3, SLC39A6, HS6ST2, LEO1, ALPK3, SLC32A1, PBX4, DEF8, BEX1, NOB1, ATP8A2, TGM1, PRR36, FAM90A1, TAMALIN, DOK5, SIK2, VPS33B, NPAS1, XYLT2, SLC66A2, SLC35F4, FGD1, FTSJ1, FKRP, AR, FMN1, TMEM117, GLYR1, MAP1LC3A, MINAR1, HIPK4, OXGR1, NMT1, EIF1AX, SAMD10, C12orf75, KIAA0753, TTLL1, ZFP92, MAGIX, GLA, R3HDM4, LYSMD2, DKC1, TLCD3B, KLHDC2, ZNF235, KIF23, EEF1A2, CBX5, CDC6, G6PD, RNF157, SCARF2, SUDS3, HOMER2, CHP1, GPI, SMPD3, TAFA2, ULK1, REXO1, CHRM4, SEZ6L, KDM8, TIGD7, OPRL1, PCDH19, ARHGAP32, CDH13, ZNF441, ZNF549, C15orf61, ZCCHC12, LOC102724594, ARSG, GALC, CSNK2A2, TMX4, NR4A1, SHFL, PSPC1, KRT17, ARF3, SLC35E4, UPF3B, FBXO33, TVP23A, RANGRF, FBXL19, FAM156A, GPR173, EPN1, POLR3F, GRIPAP1, SMARCA4, SLC35D4, TMEM63C, DHDH, MAP1A, LSM14B, ALDH1A2, PPP2R5B, VPS35, CIPC, ZNF335, PABIR2, RTN1, JPH4, ADNP, TRAF3, RTL10, GNAL, KCNN1, ANKRD29, YIPF2, ANKRD54, DMXL2, BTBD1, NPTXR, TDRD12, ANGPTL6, TSPAN9, F7, MTFMT, C2CD4C, CORO1C, TMEM121B, BORCS8, ZNF830, RMI2, DPY19L2, ZNRF1, DHX40, SPINT2, MTRFR, CLCN5, ALKBH6, RAB3D, LYSMD4, IRF2BPL, PNPLA5, B3GALT5, EPN3, ZFR2, CRHR1, ZNF774, ZC3H7B, N4BP1, PGAM5, YBX2, LRFN3, MADCAM1, ADORA2A, CBX7, TMEM132E, AKAP8, DEGS2, PRPSAP1, TSPOAP1, DOK6, FANCM, TUBB3, LRRC37B, EGLN2, MAST1, ARIH1, NT5DC3, AP1M1, TMEM38A, BAHD1, ABCC1, ZNF317, CDKN2D, INPP5J, SHISA9, PSMD11, CFAP20, GALNT9, C20orf203, RFPL2, GNB5, MINK1, SPTBN4, CLIP3, PVR, PLEKHD1, KRT86, TMUB2, NDRG3, ECSIT, KBTBD3, USP51, THAP10, STS, PLCB1, ATF5, CCDC157, ARL4D, NFE2L1, TUBG1, ASXL3, OCRL, RHNO1, SGSM1, STXBP6, PALM, ARHGDIA, VWA8, GINS1, TIMM29, ENDOV, APLP2, GRB2
Column: elife-70779-fig8-data2.xlsx-Raw_enrichment_results-Unnamed_988
Caption: of the adjusted p-value of each term. See also Figure 8—source data 1 and **Figure 8—source data 2**  Enrichment results of the genes in the consensus module (colored ‘turquoise’)

Genes (214): DUSP3, TEF, ZNF830, KRT81, SKA3, TCEAL1, EXOSC6, C17orf107, TSPYL2, ANKLE2, RBFA, SLC38A6, LOC102724594, SEC14L6, ACBD4, SMARCA4, UPB1, NTRK3, LRFN5, SIN3B, PRMT8, DSN1, IGSF5, SYNGR1, SVOP, ZNF473, RTF1, MOCOS, TIMM29, CDCA5, GRK3, VCPKMT, MCAT, PLPPR2, NANP, CABLES2, NALF2, PGRMC1, OR2C1, GINS3, KLHL22, WIZ, SHC2, SNAP25, PRDM10, NR2E3, CCDC177, ARPP19, MAFG, KICS2, ATP1A3, PJA1, LANCL3, RORA, BBC3, VAT1, TTC39C, PDE1B, ARMH4, WNT10B, TOMM40, ARNT2, MAP2K5, RHOT1, SYP, LTBP4, CBLN1, MISP, CD226, NUDT10, UBQLN2, ICAM5, PPIP5K1, FXYD7, ZNF682, CSNK2A2, RMC1, NAGPA, AMN, ASPHD2, MRTFB, ACTR5, ASIC2, OTUB2, PNPLA3, TSPAN9, TCEA2, USP51, TM6SF1, KRT86, ALKBH6, NR4A1, PNCK, KCNG1, MDGA2, M6PR, DGKH, NGB, LRRC49, TCF20, KLF16, ZNF416, NOVA1, SLC38A8, PPM1H, ZNF529, ORC6, HAPLN4, ADAMTS8, CIPC, GPC3, CARMIL3, NMRK2, PRR14L, NPTX1, GSG1L, TP53RK, CDH3, IKBKG, PEX26, LAMP5, CHMP1B, RAD51, NOL4, RBM11, MTMR4, ZDHHC22, MBNL2, SEC23B, NUAK1, CYGB, SPTBN4, TBC1D25, CCDC120, DEF8, FGF22, FAAP24, KRT222, RCCD1, SSTR2, ZFP1, SRRM4, CALR, LOC122526780, CATSPERG, HAP1, PLPPR3, PDCD7, SPATA7, AURKA, SLC16A8, XPNPEP2, NOMO3, TNK1, MEIS3, MAPK6, WARS1, SHROOM2, LYSMD2, LHB, ZNF69, ADPRHL1, EVPL, GSS, AMBRA1, POLE, NDEL1, MGAT3, CERS3, CACNA1G, UBE2Z, MAPK3, ZSCAN5B, ZNF426, TANGO2, CARM1, RABGGTA, CDK8, GPR173, CSTF2, RAB39B, STX1B, HCN2, SNN, CHRM5, HCN4, ZNF441, ZNF180, SYN3, ARMCX5, ATXN7L3, TGFBR3L, TMEM255A, PUS1, RTL8C, EPS15L1, STMN3, PIK3R2, DNMT3B, SPC24, SV2B, DRG1, TMOD2, RMI2, CLTC, KISS1R, HSP90B1, RAD51D, AASDHPPT, SPPL2C, FDXACB1, SBNO1, GARIN5A, NELL2
Column: elife-70779-fig8-data2.xlsx-Raw_enrichment_results-Unnamed_989
Caption: of the adjusted p-value of each term. See also Figure 8—source data 1 and **Figure 8—source data 2**  Enrichment results of the genes in the consensus module (colored ‘turquoise’)

Genes (213): KLHL10, GPRASP3, ZNF878, GGN, ATP9A, MEIS3, NUMBL, GLT8D2, UTP14A, ALG1, NBR1, PRDM15, OPRL1, KRT8, SLC38A1, PTRH2, FHOD3, ATG13, HACD3, COCH, MED31, CAMTA2, SLC8A3, SKOR1, PHOSPHO1, SYTL5, GALNT9, EPS15L1, RPTOR, TRMT2B, NOP9, MMP24OS, SBK1, PRC1, RHBDL3, EIF5, CLPTM1, RAB3A, CSTF1, GPATCH1, ISM1, KCNC3, SPIN2B, NOTUM, TMEM132E, UPK1A, KRT86, PGAM5, SEZ6L, PARN, ASPDH, NPTN, TSPYL2, NGB, JMJD6, ADAMTS8, DLG3, CPNE6, DESI1, GINS3, IQSEC2, AFG3L2, ZDHHC22, ZNF562, C1GALT1C1, DCUN1D2, PACSIN2, TPX2, DACT1, NDRG4, SPC24, ADNP2, NNAT, HEATR3, TPTE2, PARP11, ELAVL3, MYZAP, DPY19L2, DDN, SNAPC2, POLRMT, RAD23A, ZNF430, ITPKA, NLGN2, CSNK1G2, DET1, XPOT, NRIP1, POLR3B, SMARCA4, ZBTB7A, RTTN, LEO1, GALR2, DKC1, CEMIP, G6PC3, ZSCAN5A, OCEL1, LTBP4, TUBA8, LIG3, PLPPR3, VAT1L, CA10, WDR25, OSBP2, VPS51, PPP1R16B, BAIAP2L2, TTLL12, TPM1, PRR14L, SENP8, GABARAPL1, ZNF567, MCTS2, PRSS8, DDX24, ZNF521, SLC35E1, CIT, KPTN, DNAAF2, TTC12, CDKL1, TM6SF2, MCHR1, PGBD4, RTL6, NUDT11, THAP10, ZNF875, ZSCAN2, NALF2, TOM1, ZCCHC18, KRT81, ZNF174, CALM1, SMIM10L2A, MED16, POLR2E, NAA20, GUCY1A2, SULF2, HPRT1, MISP, MN1, COG1, ZXDB, GCHFR, HAS3, CACNA1F, SNAP25, OPCML, ZFY, SNN, HEXIM2, PRMT8, MDGA2, DEPDC5, CDC50B, STEEP1, ZNF668, MYH10, ZNF574, L1CAM, BCL2L10, RAP2A, ENOX1, SGSM1, HDIP1, WASF3, MSL3, DDX55, SYP, RASL10B, UBE3B, LRRC37A, TXNDC11, DNAJC5, KRT23, CKMT1B, TOMM40, PPP1R1A, PI4KA, MAP1LC3A, TMED8, DBNDD1, MBTPS1, MADCAM1, ASB7, AARS1, ZNF48, ST8SIA2, ZNF512B, SMG8, LIN7B, GID8, MGAT3, ZNF74, FGF9, ZGLP1, CLIP3, PLPPR2, INO80C, ANKRD29, MXRA7, FAM171A2, ZIK1
Column: elife-70779-fig8-data2.xlsx-Raw_enrichment_results-Unnamed_990
Caption: of the adjusted p-value of each term. See also Figure 8—source data 1 and **Figure 8—source data 2**  Enrichment results of the genes in the consensus module (colored ‘turquoise’)

Genes (211): FAM174B, ZFP3, ZNF582, PWWP3B, YWHAH, MMP24, MAPK6, CTXN1, CFAP61, CREB3L3, MED26, KCNQ2, ZNF592, CES5A, SSBP4, VPS33B, POLE, ZW10, HSDL1, ST13, ASPHD2, ZNHIT2, ATP6AP2, IPO5, RAB9B, HLF, PRSS36, GEMIN7, IQSEC2, RAB3D, KRT17, SULT1A1, GAS6, TM2D3, RNF157, ATL1, LTK, MESP1, GGT7, FGF22, EGLN2, NGB, CEP76, PARP6, PABIR2, NR2E3, TTC39C, ZNF570, SLC9A6, DNASE1L1, CKAP5, PPP1R3F, MEIOC, TMED8, CBARP, KRT18, LRRC4B, ABTB3, SLC25A14, USP25, CCDC92, KRT8, ELAVL3, SLC39A6, C17orf75, BAIAP2, ZNF569, ZNF382, ADAM21, SNAP29, SREBF2, CYP24A1, EIF4ENIF1, AMER1, MPHOSPH8, ZNF675, ZNF689, TMEM184B, PRR4, LIG3, MTHFD1, RHEBL1, PIN1, SERP2, MPPED1, GIT2, STRC, MIEF1, ZNF563, CA12, DNAAF2, RAB37, DHPS, NUMBL, TAF4B, SPC24, TOM1L1, AZU1, CCL3, NUP50, DCAF11, TASP1, ZXDB, DOC2B, TM9SF4, GARIN5A, VSTM2L, CDYL2, ESYT1, WNK3, CILP2, SLC8A2, FOXRED2, ALDH1A2, TXNDC11, TCEA2, ARL17A, SAMD15, CHODL, AMIGO2, GDPD1, RCVRN, NKRF, FRMPD4, PPFIA3, KICS2, TLNRD1, GPR12, NETO2, TPX2, ZNF530, VPS26B, PITPNB, RBM11, NXPH3, CCND2, CA4, PDE4C, KCNB1, SHC2, GRIA3, MPP1, MFSD11, GOT2, DBNDD1, ZNF653, PPP4R4, NLRC3, NAPA, DEDD2, GNB5, GRK3, SACK1D, TIMM8A, BABAM1, TTC7B, RHOV, RAD51D, KRT81, ZNF512B, BEGAIN, SLC35G6, RYR1, DAAM1, ALKBH8, CPAP, NDRG4, GNS, TMEM191B, LPCAT4, TRMT61A, SCARF2, FMNL1, PARP11, NPIPA7, TXNRD1, SLC37A1, ACLY, NYNRIN, PPP1R37, RAE1, RAC3, CD276, TTLL12, MAP2K1, C17orf100, IL34, NACC1, TRIM72, ARL4D, NETO1, CELF4, STRN3, BICDL1, OPCML, R3HDM4, NONO, KLHDC2, FDX2, SLC35E1, HCN2, PROSER3, METTL22, HDAC5, GSPT2, AP3D1, CHTF8, WDR88, NOMO1, ZC3H7A, ANKLE2
Column: elife-70779-fig8-data2.xlsx-Raw_enrichment_results-Unnamed_991
Caption: of the adjusted p-value of each term. See also Figure 8—source data 1 and **Figure 8—source data 2**  Enrichment results of the genes in the consensus module (colored ‘turquoise’)

Genes (212): USP12, IPO4, WDR4, ARK2N, DUS1L, ZNF134, EEF1A2, ASB12, POLR2A, POLRMT, BRCC3, MN1, PRDM4, KCTD17, ITFG1, ELMOD1, RAB3D, RPH3AL, FGD1, PYDC1, FBXW9, JKAMP, PTPRT, NCAM2, SLC25A17, SPRYD3, MAGED1, KIRREL2, MED26, BCAS3, ZNF521, SULT4A1, NPIPA9, SHFL, ELL, HTR2A, ANKRD24, RPS6KA5, ATP8A2, ACTR5, EXOC3L2, B9D2, ZBTB25, ZC4H2, RNF128, MAP3K14, PVALEF, PRPSAP1, NRIP1, NIN, VPS18, CELF6, ADAMTS10, PSPC1, MGAT5B, SPAG4, GNB5, GNAO1, ARVCF, ZC3H7A, HERC1, ZNF681, KIF3B, DLG4, MPHOSPH8, LRRC28, NSF, HLF, NOPCHAP1, PLPPR2, YPEL2, TIGAR, CENPN, PTGR3, ZNF441, ZWILCH, BCL2L10, GSS, UTP4, EIF3C, TMED8, STXBP6, PALM3, AHSA1, SEH1L, TBC1D30, ZNF570, PDE4A, ABHD8, GGNBP2, NHSL2, KLHL22, CDK5R1, SPOP, EFNA2, MACROD2, ATP2A2, ARMCX2, KCTD1, PGAM5, DLK1, BAG5, PISD, SENP8, KCNH4, DOC2B, ADAMTS5, GJD2, KCNJ4, MMD, RAE1, ZNF653, RPAP1, TMEM106C, INSYN1, RFPL2, SIPA1L3, FHL1, USP27X, PPP1R37, KPTN, HCN2, KLHDC2, CKMT1A, MYO5A, KRABD4, SAMD10, PITPNM3, KRT8, C11orf71, PBX4, ZNF526, SSBP4, RAD51D, CAPN12, ADAD2, DNAJB7, CLCN5, STARD5, GOT2, ZNF567, XPOT, CHAMP1, SYNDIG1, SV2B, LRP3, SLC7A4, SLX4, CSTPP1, TNPO2, ADAM11, LINGO3, CCND2, AP4S1, SIRAL2, CAPN1, HROB, TUBA1B, RAB35, RTL5, ATP6AP1, DNMT3B, TMEM186, TM9SF4, PALM, TNFRSF13C, MOCOS, XIAP, SLC17A7, SCO1, KISS1R, DUSP3, STK24, RRN3, FADS6, ZNF667, SEPTIN6, USP25, MANSC1, ARHGAP36, PRPS2, RNF41, ZNF541, PMEPA1, LIPC, RSL1D1, MESP2, TBC1D8B, VPS26B, PTGIS, MPPED1, SHANK1, VCPKMT, NLE1, LRRC4B, ADAM20, GLCE, STX1B, CDH8, EGLN2, TMEM38A, THYN1, KREMEN1, TUNAR, SAMD15, VAC14, ALPK3, NDUFAF5, KRT18, SMIM10L2B, HAP1, ARHGDIG
Column: elife-70779-fig8-data2.xlsx-Raw_enrichment_results-Unnamed_992
Caption: of the adjusted p-value of each term. See also Figure 8—source data 1 and **Figure 8—source data 2**  Enrichment results of the genes in the consensus module (colored ‘turquoise’)

Genes (209): ZNF878, MMP24OS, KIF23, TIGAR, PRKACA, LARGE1, PSPC1, SENP3, ABHD12B, VSTM2B, FAM117A, ATP6V0A1, INSM2, ZNF843, DPF1, THYN1, USP25, CALR, FERRY3, GNAS, ABCC1, CDKN2D, RASD2, VPS53, CDH8, TMEM191C, RPH3AL, VCPKMT, METTL2A, PPP1R13B, SIX4, TTC5, PHKB, MYO5A, AAGAB, RORA, CDH2, ANKRD52, RNMT, HNRNPL, FDX2, TMSB15A, GNG7, NOVA1, NTRK3, CMIP, PWWP3A, NECAB3, SPRYD3, DDA1, APMAP, SMIM45, C20orf203, AP2B1, SHD, YBX2, PGAP6, POLR2E, ZFY, CELF4, TMEM185A, STOML1, STK26, DNAL4, CITED1, ZNF559-ZNF177, GDPGP1, USP51, TSC22D3, MARK4, MACROD2, PITPNB, SAMD15, ZSWIM9, ELAVL3, B9D2, AP1B1, TIGD3, ANAPC7, MAGED2, ASIC2, RAB22A, GNS, RASL11A, ZNF668, NUDT10, PNPLA3, ARPP19, FGF22, AR, DHRS11, GSPT1, IGFBP6, EFTUD2, ACAD8, BORCS5, ZFP28, CHAC1, WFDC1, ADPRM, UBE2O, C12orf75, RSL1D1, BEAN1, TCEA2, CERK, KRT18, BOLA2, KIAA0753, SUCLA2, PCSK2, KLK10, RPRML, TNPO2, PHLPP2, PRPH, NCAM2, RTL9, WIF1, COL2A1, TM9SF2, RANGAP1, TTC9, TMEM38A, TK1, TENM1, TANGO2, SCAF1, ZNF551, ALKBH1, ARIH1, NAPA, ATXN7L3, C14orf132, SKA3, APP, EFL1, SRSF6, CDKL1, GNB5, TRAPPC2, FASN, RASL10B, GPR68, GATC, REX1BD, LRFN3, GMPR2, XIAP, NOG, SPATA2, CBARP, GALR1, MAP1LC3A, ELFN2, OCEL1, FAM156A, TMEM62, AMFR, PKNOX1, ZNF14, NKPD1, ACLY, ANKLE2, RBM12, RTL1, PPP1R16B, GSK3A, ACP2, DEPDC5, DLG3, CADM1, WDR76, SLC9A7, FSCN2, ZNF569, TEF, NIP7, CA4, CDIN1, TAF4B, RWDD2B, ST8SIA2, ZNF69, ELL, POLRMT, SHANK1, ATP1A3, STMN3, PI4KA, RNF6, PMM2, AKAP5, SULT4A1, GPI, CELF6, CSNK1G1, GDI1, WSCD2, TRAP1, SCARB1, LYSMD4, ARK2C, MPP3, SMIM10L2A, SLN, KCTD2, CRHR1, MISP
Column: elife-70779-fig8-data2.xlsx-Raw_enrichment_results-Unnamed_993
Caption: of the adjusted p-value of each term. See also Figure 8—source data 1 and **Figure 8—source data 2**  Enrichment results of the genes in the consensus module (colored ‘turquoise’)

Genes (217): ATP1A3, SKA3, ADCY9, METTL2A, TBC1D22A, CARM1, ACSL4, RUNDC3A, ZNF519, TLK2, ZMYM3, DIRAS1, THOC5, RINL, FOXK2, SEL1L, SLC25A45, PLPPR3, GSPT1, ARHGDIA, ARMC7, ERCC2, TPM1, SAMM50, TMEM143, PFKM, SPATS2, CDKN2D, PALM, ARHGAP44, CDH13, BFSP1, ZNF682, HDHD2, PAK3, ALKBH6, LONP2, LOC122526780, SPTB, CCNDBP1, FLT3, GSS, ZNF563, BCAS4, CDK8, TIMP2, B4GALT6, GDE1, ZC3H7B, ATL1, SART3, ZNF821, ADAMTS5, RAD23A, CSDC2, MPND, UNC119B, MPP2, SACK1D, MRM1, PARP2, RAB11FIP3, GRIK5, NCAM2, ADGRL1, RASL10B, MAP3K9, TMEM59L, BRMS1L, SLC5A2, SORD, GSPT2, GGNBP2, SLC38A6, KCTD1, TGM1, YEATS4, MEIS2, SPRYD3, VAPB, NPIPB12, TPTE2, L3MBTL1, SMIM17, SEPTIN3, TMEM132E, CBX6, UNC13A, TRO, YWHAH, SLC35F2, ARMCX5, KLK5, PGS1, PDXP, CA7, BLOC1S3, FAM174B, GPC3, ZNF441, ALDH1A2, PIF1, BBS4, APC2, PIN1, SPINT2, ARPP19, NUAK1, KRABD5, KAT7, NPEPPS, UBQLN2, TIAM1, LRRC49, ASB7, CYGB, ARIH1, CS, TOM1, NECAB3, DHPS, ISLR2, CHP1, U2AF1, ZNF540, SLC16A2, SIPA1L3, AFF2, SHISA9, CIC, TRIM9, PLK5, CPEB1, IGFBP6, UBL4A, CBARP, MYG1, DGKE, C19orf12, NALF2, OPRL1, CDKL1, MADD, NUDT21, UBE2L3, NOMO3, PDCD2L, EDN3, APP, CHIC1, GLOD4, GLRA2, MAGEH1, RCCD1, NUDT11, USP7, RTBDN, DET1, PCCA, ZNF541, RBFOX2, FLRT3, NEURL4, PPTC7, PNPLA5, GGT7, MYO5A, PRMT1, KCNG2, ZNF154, ZPR1, LIAT1, NRXN3, KREMEN1, BRI3BP, ARL17A, EFNA2, PHF20, IGLON5, NUDT15, TDRD9, GSKIP, FGF22, PYGB, MEAK7, TBC1D30, SIN3B, CCDC88C, DCAF12L2, COCH, CREBL2, HSP90AA1, AP1S2, GTPBP3, RAD51AP1, PRSS8, AHSA1, MMP24, ZNF671, FGF9, C15orf61, COASY, TMED6, DNAJC5, FERRY3, SNAP29, GABRQ, XBP1, ZNF385C, FXR2, SCARF2, ZNF653, HEXIM1, ST8SIA5, GLB1L3, BEAN1, USP11
Column: elife-70779-fig8-data2.xlsx-Raw_enrichment_results-Unnamed_994
Caption: of the adjusted p-value of each term. See also Figure 8—source data 1 and **Figure 8—source data 2**  Enrichment results of the genes in the consensus module (colored ‘turquoise’)

Genes (215): MAGED4B, SREBF2, HUNK, MIEF1, AKAP1, TM2D3, DPF1, MPHOSPH8, PNPLA3, MAGEE2, ZNF574, SEL1L, SLC66A2, EFNA2, CPT1C, UBXN6, PAK3, CTIF, RRP1B, SYNGR4, OGFOD1, HEMK2, PALM, CDC50B, CDKN1B, ARPP19, TERF2, TXNDC16, TEF, HDAC5, PARVB, MED16, CALCOCO1, ZNF529, IGFBP6, NACC1, FXYD2, DHRS11, NIN, RETREG3, KCNMB4, CORO1C, JPT1, CARM1, DDX10, CANT1, MAST1, DHPS, ZNF626, THOP1, RRAD, OCEL1, MIP, SPRED1, LYSMD4, FGF9, MESP1, NECAB2, JMJD6, LGMN, HAPSTR1, FOSB, ECSIT, MRTFB, TUBGCP4, N4BP1, TCF20, RWDD2B, ADNP, HEXIM2, RBBP7, AFG2B, SLC1A6, EXOC3L2, SLC35D4, MAP1LC3A, GNAS, TLK2, ZNF839, RABGGTA, PSMD7, CCNE1, SSTR1, ELAC2, DUSP14, TRIM72, EFNB3, PRC1, RAD51AP1, TOX2, MRM3, GCAT, KCNH3, SHFL, MAP1S, AZU1, ZNF671, UTP14A, SGCG, WNT3, YPEL1, NIPSNAP1, RIC8B, GGN, RGS6, GSPT2, MMP24OS, BBS4, SPIN3, NDUFA9, SIPA1L3, FLRT2, RASD2, DLG3, TMEM143, PGBDF, PIGQ, MYO5B, APC2, MYG1, ATP2B3, NANP, CELF1, ZNF563, ZNF30, ASPG, AP3B2, RFPL2, XPNPEP2, TRIM9, ALKBH1, FOXRED2, TAFA5, ZNF41, GAREM1, RAD51D, PI4KA, RTF1, ITGA3, CMTM1, AP1B1, LSM14B, THUMPD1, FNDC3A, GLB1L2, TMEM191C, REXO1, LRFN1, VSIG10L, APP, SCYL1, UQCC1, IDS, PLK5, CA12, NEXMIF, ASB8, PABIR2, CYB561, RBM11, CYP1A1, NHSL2, MTUS2, SPPL3, KPNB1, DKC1, UNC13A, USP51, DLGAP4, NALCN, ATP6V0A1, KLHL26, MAP2K5, BFSP1, USP10, MEIOC, PIP4P1, TNK1, GEMIN4, TCEA2, GPX2, RUSF1, STRN3, ZNF267, CORO7, BCL11B, DLG4, KLK10, MYZAP, MYADML2, PAFAH1B3, AP1S2, WIF1, PEG3, CDH2, PTPRT, RBFOX3, AACS, TRPC5, GPRASP1, HCN4, KREMEN1, MAZ, PDCD7, RAB40B, THAP10, WASF3, YIPF2, FBXW9, POLR3F, CUX2, RORA, ZNF587B, SHISA9, GSS
Column: elife-70779-fig8-data2.xlsx-Raw_enrichment_results-Unnamed_995
Caption: of the adjusted p-value of each term. See also Figure 8—source data 1 and **Figure 8—source data 2**  Enrichment results of the genes in the consensus module (colored ‘turquoise’)

Genes (213): CHGA, INSL3, SLC30A4, UBQLN2, AKAP8, SKOR1, REPS2, COX10, NR2E3, ERCC2, PGK1, SHISAL1, COASY, MBD1, NRXN3, MCTS2, DEDD2, RRP7A, NLGN2, NPTN, SNAP29, FARSA, B3GAT1, GPR137C, KIAA0513, CPAP, TBCD, REXO5, TMEM185A, CYTH2, MRTFB, TBC1D3L, KRABD5, DMKN, ZNF382, FAM156A, CCT8, EXOSC6, FAM234B, UBE2L3, ALG12, FMNL1, AP3D1, SEC23B, SLC9A5, MAP1S, TIMM29, NLE1, AP2A1, MYG1, R3HDM4, MAGEE1, GNG2, DCAF4, GPRASP2, HERC1, REXO1, ZMYM3, URB1, TSPOAP1, DNASE1L1, RBFA, MRM1, ELK1, PLPPR3, SPIN2B, KCTD17, RYR1, ZNF814, KBTBD4, SPAG4, TMEM179, UQCC1, GRIN2A, ZNF430, MEI1, YBX2, PLK5, RPRML, LIPC, CCDC184, GALR3, CACNG2, PSPC1, C12orf43, PRDM4, SAMM50, ZNF610, SYN3, YIPF2, TUBG1, PRRT2, CMTM4, SVOP, RMC1, RTL8B, TP53TG3D, EDN3, PRPF40B, RAB40C, TNPO2, RTBDN, RBM12, CRTC1, ZNF749, SPRYD4, IER2, HRH3, NUP93, CHD3, SRSF6, SNX32, PDK2, SYNGR4, HCN4, GGNBP2, ZNF441, TSHZ3, ZNF57, GALC, ZNF219, SPINT2, MAPK1, HOMER3, DHPS, LIPG, NPIPA9, PDXK, GRIP1, SLC38A8, MED16, DNAJA3, CBLN1, MOCS3, NF2, CILP, GRIK1, NRIP1, NOP9, FBXW9, HROB, RTN2, CBX8, TIMM22, ITPKA, UTP14A, C11orf87, CDADC1, GGT7, CYP46A1, APC2, KCNA1, BABAM1, HTR2C, VPS33B, RBBP7, ANGPTL6, DBF4B, RAB15, NEFH, TRAF3, LOC102724594, CACNA1I, NDRG3, MESP2, RBFOX3, KAT14, HAS1, TP53BP1, TMEM132C, CBX5, PARN, GPR12, TIPE1, MYZAP, LMAN1L, HOMER2, AP4S1, SEC23A, MTHFD1, PYDC1, ZNRF1, SLC7A1, ACE, MPP1, FAABTP, MFSD11, ZNF587B, MAGED1, GDAP1L1, FGF14, EPX, FXYD6, NOTUM, SELENOV, GGA3, TANC2, TBKBP1, PGAP6, DPF1, CERS3, ASXL3, TNFRSF13C, BRAP, NDUFA9, RTL5, HUNK, TSLIG3B, TLN2, PRR19, TRIM9, FLRT2, ARHGAP36
Column: elife-70779-fig8-data2.xlsx-Raw_enrichment_results-Unnamed_996
Caption: of the adjusted p-value of each term. See also Figure 8—source data 1 and **Figure 8—source data 2**  Enrichment results of the genes in the consensus module (colored ‘turquoise’)

Paper: PMC9005191 (part 91 of 167)
